Paper: PMC9643473 (part 3 of 4)
Source: Rummagene, which extracts columns of genes from supplementary tables. Genes are given as human symbols even where the study used another organism, and not in the table's order.

Column: Table1.xls-Filter_UTR_intron-Gene_refGeneWithVer; Table1.xls-Filter_UTR_intron-Gene_refGenecanonical
Caption: Click here for additional data file
Genes (1072): ABCA13, ABCA2, ABCA4, ABCC10, ABHD16B, ACAP2, ACMSD, ACOT4, ACOX3, ACR, ACSL1, ACTA2, ADA2, ADAM30, ADAMTS3, ADCY7, ADCY9, ADGB, AFG1L, AGAP3, AGGF1, AGK, AHCTF1, AHI1, AHNAK, AHNAK2, AIFM3, AIM2, AIRE, AK9, AKAP12, AKAP13, ALDOA, ALKBH4, ALMS1, AMN1, AMPD3, ANK1, ANKRD11, ANKRD24, ANO1, ANO7, ANPEP, AP4E1, AP5B1, APBA1, APC2, APOB, APOL2, AQP9, AR, ARAP1, ARHGAP10, ARHGAP33, ARHGDIA, ARHGEF40, ARHGEF7, ARID1A, ARMC2, ARRDC4, ARRDC5, ARSB, ART1, AS3MT, ASAP1, ASB6, ASCL1, ASH1L, ASIC4, ASXL1, ATF7IP, ATG14, ATG9B, ATN1, ATP10D, ATP4B, ATP5F1A, ATP5PO, ATP6V0E2, ATP8B3, ATXN2, AURKAIP1, BAHCC1, BAIAP2, BCAM, BCR, BDH2, BDKRB1, BDP1, BEND4, BKGD, BLTP1, BPIFA1, BRINP1, BRWD1, C19orf38, C1orf167, C22orf42, C6orf62, C9orf152, CABLES2, CABP1, CACNA1A, CACNA1G, CACNA1H, CACNA1I, CACNA1S, CACNA2D1, CACNB2, CAD, CAMKK1, CANX, CAPN9, CARNS1, CASKIN2, CASP7, CASP8AP2, CASP9, CCDC117, CCDC159, CCDC174, CCDC177, CCDC7, CCDC80, CCDC88B, CCDC91, CCDC93, CCKAR, CCNI2, CCNO, CD101, CD163, CD163L1, CD40, CD99L2, CDC20, CDC25B, CDH26, CDK5RAP1, CDKL2, CECR2, CEL, CELSR1, CEP164, CEP63, CEP68, CEP78, CEP89, CFAP221, CFAP36, CFAP46, CFAP92, CGREF1, CHD2, CHIT1, CHSY3, CHTF18, CIC, CIITA, CILP2, CKAP4, CLEC2L, CLMN, CLSTN3, CMBL, CMTM8, CMYA5, CNTN2, CNTN6, CNTNAP2, COL17A1, COL1A1, COL22A1, COL24A1, COL5A1, COL6A2, COL8A1, COPB1, COPS9, COQ4, CORO1C, COX4I2, CPEB2, CRACD, CRELD2, CROCC, CRYBA2, CRYBG3, CRYZ, CSE1L, CSF3R, CSPG4, CTPS1, CTSA, CUBN, CXXC4, CYBA, CYP26A1, CYP2D6, DAB2, DACT1, DBH, DBNDD1, DCAF13, DCAF8L2, DCDC1, DCLK2, DCLRE1A, DCST2, DDHD1, DDR1, DDX47, DHCR7, DHRS12, DHX40, DHX8, DIDO1, DISC1, DLEC1, DMXL2, DNAAF9, DNAH10, DNAH11, DNAH12, DNAH17, DNAH3, DNAH7, DNAJC10, DNAJC16, DOCK11, DOCK6, DOK7, DOT1L, DRICH1, DSG4, DSPP, DTWD1, DUOX2, DUS2, DUSP26, DUSP8, DYNLT4, EEA1, EEF1AKMT2, EGFL7, EGFLAM, EGR3, EIF1AD, EIF2AK1, EIF4G2, EIF4G3, EMILIN2, EMILIN3, EMP1, ENDOD1, ENO4, ENOSF1, ENOX1, ENTR1, EPB41L1, EPB41L4B, EPG5, EPHA10, EPHA2, EPHA6, EPPK1, EPS8, ERI2, ESCO2, ESPN, ESYT1, ETV3L, ETV4, EXOC3L1, EYS, F10, FAAH2, FAM114A2, FAM117B, FAM135A, FAM149B1, FAM163B, FAM177B, FAM186A, FAM217A, FANCG, FASN, FAT3, FBN2, FBXL3, FBXO24, FCER1A, FER1L5, FERD3L, FEZ1, FEZ2, FGF21, FGFR1, FGL1, FHIP1B, FHOD1, FIBCD1, FLG, FLNA, FLNC, FLRT1, FLT4, FLVCR2, FMR1NB, FNDC1, FOXF2, FRG1, FRMD4A, FRYL, FRZB, FSIP2, FYCO1, FYRD1, GABRA4, GABRR2, GAGE12J, GAK, GALNT6, GALP, GARIN5B, GBF1, GFPT2, GGA1, GGNBP2, GGT5, GINS4, GIPC3, GKAP1, GLCE, GLG1, GLT8D2, GLUL, GNA12, GNA15, GNLY, GOLGA2, GOLGA3, GOLGA4, GOLGA8M, GOSR1, GPATCH1, GPBAR1, GPC1, GPCPD1, GPR135, GPR150, GPR33, GPR37L1, GPR84, GPR85, GPX1, GRAMD1C, GRID2IP, GRIN1, GRIN2B, GRIN2D, GRIN3B, GRIP2, GRK4, GSE1, GTPBP1, GUCY1A1, H3C2, HCCS, HDLBP, HECTD4, HEYL, HFM1, HIF3A, HIPK4, HLA-C, HLX, HMCN2, HMGXB3, HNF4A, HNRNPA1L2, HOOK1, HOXD8, HPS4, HRC, HSPA9, HTT, HYAL1, IARS2, ID4, IDH3A, IFI44, IFITM5, IFNA7, IFNG, IFT38, IGF1R, IGFALS, IGFLR1, IGSF22, IL16, IL17RD, IL4I1, IMPG2, INHBA, INSRR, IPO9, IQCH, IQGAP1, IRAG1, IRAK1, IRS1, ISL2, ISYNA1, ITGA7, ITGB2, ITIH5, ITPRID2, ITSN2, JPH3, KANK1, KANK2, KATNIP, KBTBD11, KCNN3, KCNQ4, KDM1B, KDM6B, KHDC3L, KHK, KIAA0319L, KIAA0408, KIAA0586, KIAA1217, KIAA1549L, KIAA2012, KIF13A, KIF20B, KIF3C, KIF6, KLHL14, KLHL25, KMT2D, KMT2E, KMT5B, KRT19, KRT2, KRT31, KRT35, KRT6A, KRT71, KRT83, KRTAP11-1, KRTAP9-2, KRTAP9-8, LACTB, LAMA1, LAMA2, LAMB1, LCA5L, LCE1B, LCT, LEFTY2, LEKR1, LFNG, LGI3, LIG3, LIMCH1, LIPG, LMAN1L, LMBRD2, LMF1, LONP1, LPAR6, LRIT1, LRP3, LRRC23, LRRC42, LRRC45, LRRC53, LRRC8A, LRRC8E, LRRK2, LRRTM3, LRTM3, LTBP4, LTK, LYPLA1, LYST, MAB21L3, MACF1, MAFA, MAGEC1, MALRD1, MAML2, MAML3, MAN1A1, MANBA, MAP10, MAP2, MAP3K19, MAP3K4, MAP3K6, MAPK8IP3, MAPRE2, MATK, MATN4, MCC, MDN1, MECP2, MED13, MED25, MED29, MEIS3, MEP1B, MESD, MFAP4, MFHAS1, MGAM, MGAT1, MICAL1, MKRN2, MLLT6, MLYCD, MMP28, MNAT1, MPST, MRGPRX3, MRPL38, MRPS21, MSH6, MSRA, MST1R, MTBP, MTMR10, MTOR, MTUS1, MTUS2, MUC16, MUC2, MUC21, MUC22, MUC4, MUC8, MX2, MYB, MYH1, MYH2, MYH4, MYH7B, MYH9, MYL5, MYO10, MYO15A, MYO18B, MYO3A, MYO5B, MYO7B, MYRF, NACA, NARF, NAV2, NBPF9, NCAN, NCAPG, NCKAP1L, NCKAP5, NCKAP5L, NCOA6, NCR2, NDOR1, NDST2, NEB, NEFH, NEIL3, NEK9, NF2, NGDN, NID2, NIN, NIPAL3, NMD3, NMUR1, NOC4L, NOL4, NOTCH1, NOTCH4, NOXA1, NOXO1, NPC1, NPC1L1, NPHP4, NPHS2, NPTN, NR1H4, NRSN1, NRXN1, NSD1, NSUN2, NTRK1, NUP188, NUP43, NUP98, NUTM2F, NXPE1, NYAP2, OBSCN, ODAD2, OPN1LW, OPRM1, OR10A7, OR10J5, OR13J1, OR14J1, OR1E1, OR2AT4, OR4B1, OR4X2, OR52E6, OR5C1, OR5T2, OR6P1, OR7A5, OR8K5, OSBPL5, OTOF, OTOGL, OTUD1, P2RX5, PABIR2, PACSIN1, PADI4, PALD1, PALLD, PAPLN, PARD6G, PARP10, PARP3, PAX4, PAX6, PBX4, PC, PCARE, PCDH11X, PCDH15, PCDHA1, PCDHA2, PCDHGA11, PCDHGA3, PCDHGB2, PCDHGB3, PCNX2, PDCD11, PDE11A, PDE4D, PDE5A, PDP1, PDS5A, PDSS1, PEBP4, PER3, PEX6, PFKM, PHACTR4, PHF21A, PHF3, PHKG1, PHRF1, PHTF2, PI16, PI4KB, PIEZO2, PIGG, PIGR, PIK3CA, PIK3R5, PITRM1, PIWIL3, PJA2, PKD1, PKD1L1, PKD1L2, PKD1L3, PKHD1, PLCL2, PLCXD2, PLCZ1, PLEC, PLEKHD1, PLK3, PLPP6, PLXNA1, PLXNA2, PLXNB3, PNISR, PNLIP, PNPLA7, PODXL, POGLUT3, POLA1, POLB, POLE, POLR1B, POLR3H, POM121, POPDC1, POTEC, POTED, POTEF, POTEH, PPARG, PPID, PPP2R3A, PPP4R3A, PPP6R1, PPP6R2, PRB4, PRDM13, PREX1, PRLR, PRM3, PRMT1, PROB1, PRR14L, PRR36, PRRC2A, PRRG3, PRSS38, PSMD7, PSME4, PTCH1, PTCH2, PTGIR, PTPN14, PTPRB, PTPRCAP, PTPRG, PTPRJ, PTPRQ, PTPRS, PTPRU, PXDN, PXDNL, QPCTL, R3HDM4, RAB11FIP5, RAB27B, RABL6, RAD21L1, RAI1, RANBP3L, RAPGEF4, RAPGEF6, RAPH1, RASAL2, RASAL3, RASGRF2, RB1CC1, RBFOX1, RBM14, RBM28, RCN2, RDH11, RDH13, RDH16, RERE, REV1, RGPD3, RHOJ, RHOXF1, RIMBP2, RIN2, RIOX2, RMI1, RNASEL, RNF212B, RNF213, RNF216, RNF31, ROS1, RPS21, RPS23, RRAGB, RRBP1, RREB1, RRP8, RSPH4A, RTEL1, RTKN2, RTL1, RTL10, RTL5, RUSC2, RXFP2, RXFP3, SAC3D1, SACS, SAMD3, SASS6, SAXO6, SCAF4, SCARA5, SCMH1, SCN1B, SDCBP2, SDK2, SEC14L3, SEC14L4, SEC63, SEMA6A, SEMA6B, SEMA7A, SEPHS2, SERINC2, SERPINA1, SERPINA12, SETBP1, SETX, SFI1, SGK1, SH3BP4, SH3RF3, SH3TC1, SH3TC2, SHCBP1, SHROOM2, SHROOM4, SIMC1, SKA3, SLC15A2, SLC1A4, SLC20A2, SLC22A17, SLC25A29, SLC25A5, SLC2A7, SLC38A12, SLC45A3, SLC5A8, SLC60A1, SLC7A9, SLC8A3, SLC9A2, SLC9C1, SLCO5A1, SLIT1, SLITRK3, SLU7, SMAD6, SMCO3, SMG6, SMTN, SNTG2, SNX18, SOBP, SORBS1, SOX9, SP140, SPAG17, SPATA3, SPEN, SPHK2, SPMIP7, SPPL2B, SPTB, SPTBN2, SQLE, SRP54, SSC5D, SSR4, SSRP1, ST6GALNAC5, STAB1, STAB2, STARD9, STX2, SUN1, SUN2, SURF2, SUSD4, SYCP1, SYNE1, SYNRG, SYTL1, SZT2, TAF3, TAF4, TAOK3, TAP1, TARBP1, TAS1R3, TAS2R20, TAS2R4, TAS2R40, TBC1D14, TBC1D16, TBC1D2B, TBC1D8, TBC1D9, TBP, TBX21, TBX3, TCEANC, TCHH, TCP1, TDP2, TDRD7, TECTA, TEKT5, TENM1, TENM4, TENT5A, TEX15, TFEB, TFIP11, TG, TGFBI, TGFBR1, TGM4, THAP7, THOP1, TIMM17A, TLCD3B, TLL2, TM6SF1, TM6SF2, TMC1, TMCC2, TMEM119, TMEM143, TMEM174, TMEM190, TMEM209, TMEM243, TMEM268, TMEM42, TMEM62, TMEM88, TMPRSS12, TMPRSS6, TMPRSS9, TMTC2, TNFRSF10A, TNFRSF18, TP53BP2, TPBG, TPCN1, TPM4, TPP1, TPP2, TRAK1, TRAM2, TRAPPC6A, TRAPPC9, TRHDE, TRIM37, TRIM47, TRIM62, TRIM8, TRIML1, TRMT5, TRPC4, TRPV5, TSC1, TSEN54, TSHR, TTC16, TTF2, TTLL12, TTLL7, TTN, TUBGCP2, TULP4, TYMS, TYW1, UBA7, UBE4A, UBR2, UCKL1, UFL1, UGT1A3, ULBP2, UMODL1, UNC119, UNC13D, UNC5A, UNC79, UPB1, URB2, URGCP, USF3, USH1C, USH2A, UVSSA, VANGL2, VCAN, VCF2, VDR, VGLL1, VIL1, VPS13B, VPS13C, VPS37D, VSIG10L2, VWA3A, VWA5B2, VWA8, WASHC2A, WDFY1, WDR64, WDR83, WDR87, WDR97, WRN, YIPF3, YLPM1, ZAN, ZBP1, ZBTB11, ZBTB2, ZBTB35, ZBTB45, ZBTB7C, ZBTB8B, ZC3H4, ZDHHC13, ZDHHC19, ZFAT, ZFHX3, ZFPM2, ZFY, ZFYVE26, ZGPAT, ZIC2, ZKSCAN5, ZNF132, ZNF142, ZNF284, ZNF33A, ZNF354A, ZNF384, ZNF430, ZNF431, ZNF443, ZNF468, ZNF470, ZNF484, ZNF500, ZNF507, ZNF512B, ZNF514, ZNF518A, ZNF528, ZNF530, ZNF585A, ZNF585B, ZNF592, ZNF662, ZNF679, ZNF710, ZNF717, ZNF765, ZNF778, ZNF852, ZNF860, ZNF99, ZNRF3, ZP3, ZSWIM2, ZSWIM5, ZWILCH, ZZZ3

Column: Table1.xls-Filter_synonymous-HGVS_gene
Caption: Click here for additional data file
Genes (650): ABCA4, ACMSD, ACOT4, ACOX3, ACR, ACSL1, ADA2, ADAMTS3, ADGB, AHCTF1, AHNAK, AHNAK2, AIFM3, AIM2, AK9, AKAP12, AKAP13, ALKBH4, ALMS1, AMN1, AMPD3, ANK1, ANKRD24, ANO1, AP4E1, APBA1, APC2, APOB, AR, ARHGAP10, ARHGDIA, ARHGEF40, ARMC2, ARRDC4, ARRDC5, ART1, ASAP1, ASB6, ASIC4, ASXL1, ATF7IP, ATG9B, ATN1, ATP10D, ATP5F1A, ATP5PO, AURKAIP1, BAHCC1, BAIAP2, BCR, BDH2, BDP1, BEND4, BLTP1, BRWD1, CABLES2, CABP1, CACNA1A, CACNA1H, CACNA1S, CACNA2D1, CACNB2, CAD, CAPN9, CARNS1, CASKIN2, CASP7, CASP8AP2, CASP9, CCDC117, CCDC159, CCDC174, CCDC177, CCDC7, CCDC80, CCDC91, CCDC93, CCNI2, CCNO, CD163, CD163L1, CD99L2, CDC20, CDC25B, CDH26, CECR2, CEL, CELSR1, CEP63, CEP78, CFAP221, CFAP46, CFAP92, CHIT1, CHSY3, CHTF18, CILP2, CKAP4, CLEC2L, CLMN, CLSTN3, CMBL, CMYA5, CNTN2, CNTNAP2, COL17A1, COL1A1, COL22A1, COL24A1, COL6A2, COPS9, CORO1C, COX4I2, CPEB2, CRELD2, CRYBA2, CRYBG3, CSPG4, CTPS1, CTSA, CUBN, CYP26A1, DAB2, DACT1, DBNDD1, DCAF8L2, DCLK2, DCST2, DDHD1, DHCR7, DHX40, DHX8, DIDO1, DMXL2, DNAH10, DNAH11, DNAH12, DNAH17, DNAH7, DNAJC10, DNAJC16, DOCK6, DOK7, DSPP, DTWD1, DUS2, DYNLT4, EEA1, EEF1AKMT2, EGFL7, EGFLAM, EIF1AD, EIF2AK1, EIF4G2, EMILIN2, EMILIN3, EMP1, ENO4, ENOSF1, ENOX1, ENTR1, EPB41L1, EPG5, EPPK1, EPS8, ERI2, ESCO2, ESPN, ESYT1, EXOC3L1, EYS, F10, FAM135A, FAM149B1, FAM177B, FASN, FBN2, FBXL3, FER1L5, FEZ2, FGFR1, FGL1, FHOD1, FIBCD1, FLG, FLNC, FLVCR2, FMR1NB, FOXF2, FRG1, FRMD4A, FRYL, FRZB, FSIP2, FYCO1, FYRD1, GAGE12J, GALP, GARIN5B, GBF1, GFPT2, GGNBP2, GIPC3, GKAP1, GLCE, GLG1, GLT8D2, GNLY, GOLGA2, GOLGA4, GOLGA8M, GOSR1, GPATCH1, GPBAR1, GPC1, GPCPD1, GPR150, GPR33, GPR37L1, GPR85, GPX1, GRID2IP, GRIN1, GRIN2D, GRIP2, GSE1, GUCY1A1, HCCS, HEYL, HFM1, HIF3A, HIPK4, HLX, HOOK1, HPS4, HTT, ID4, IFITM5, IFNG, IFT38, IGFALS, IGFLR1, IL17RD, IL4I1, IMPG2, IQCH, IQGAP1, IRAK1, IRS1, ISL2, ISYNA1, ITIH5, ITPRID2, ITSN2, JPH3, KANK1, KANK2, KBTBD11, KCNN3, KCNQ4, KDM1B, KDM6B, KHDC3L, KHK, KIAA0319L, KIAA0586, KIAA1217, KIAA2012, KIF13A, KIF6, KLHL14, KLHL25, KRT19, KRT31, KRT35, KRT83, KRTAP11-1, KRTAP9-2, LACTB, LAMA1, LAMB1, LCT, LEKR1, LFNG, LIG3, LIMCH1, LMBRD2, LONP1, LRIT1, LRRC23, LRRC42, LRRC45, LRRC8E, LRTM3, LTBP4, LTK, LYPLA1, LYST, MAB21L3, MACF1, MAFA, MAGEC1, MALRD1, MAML2, MAN1A1, MANBA, MAP3K4, MAPRE2, MCC, MDN1, MED13, MED29, MEIS3, MESD, MFAP4, MGAM, MICAL1, MLLT6, MLYCD, MMP28, MNAT1, MPST, MRGPRX3, MROH5, MRPL38, MRPS21, MSH6, MST1R, MTMR10, MTUS1, MTUS2, MUC16, MUC21, MUC4, MUC8, MX2, MYH7B, MYO15A, MYO18B, MYO3A, MYO5B, NARF, NCAN, NCAPG, NCKAP1L, NCKAP5, NCKAP5L, NCOA6, NDOR1, NDST2, NEB, NEK9, NF2, NID2, NIN, NIPAL3, NOC4L, NOL4, NOTCH4, NPC1, NPC1L1, NPHP4, NPTN, NR1H4, NUP188, NUP43, NUP98, OBSCN, OPN1LW, OPRM1, OR10A7, OR2AT4, OR4B1, OR52E6, OR5C1, OR6P1, OR8K5, OSBPL5, OTUD1, PABIR2, PADI4, PARP10, PARP3, PAX4, PBX4, PC, PCARE, PCDH11X, PCDH15, PDCD11, PDE11A, PDE4D, PDP1, PDS5A, PDSS1, PER3, PEX6, PFKM, PHF21A, PHF3, PHRF1, PHTF2, PI16, PI4KB, PIGR, PIK3R5, PIWIL3, PJA2, PKD1, PKD1L2, PKD1L3, PLCL2, PLCXD2, PLEC, PLEKHD1, PLXNA2, PLXNB3, PNLIP, PNPLA7, PODXL, POGLUT3, POLA1, POLB, POLE, POLR1B, POLR3H, POTEC, POTED, POTEF, PPARG, PPID, PRB4, PROB1, PRR14L, PRR36, PRRC2A, PRRG3, PRSS38, PSMD7, PSME4, PTCH2, PTPRG, PTPRJ, PTPRQ, PTPRU, QPCTL, R3HDM4, RAB11FIP5, RAB27B, RAD21L1, RAI1, RANBP3L, RAPGEF4, RAPH1, RASAL2, RASAL3, RASGRF2, RB1CC1, RBFOX1, RBM28, RDH13, REV1, RIN2, RMI1, RNASEL, RNF212B, RPS21, RRAGB, RRBP1, RRP8, RSPH4A, RTKN2, RTL1, RUSC2, SACS, SAMD3, SASS6, SCN1B, SEC14L3, SEC14L4, SEC63, SEMA6A, SEMA6B, SEMA7A, SEPHS2, SERINC2, SERPINA1, SERPINA12, SFI1, SGK1, SH3BP4, SH3RF3, SH3TC1, SHROOM2, SHROOM4, SIMC1, SKA3, SLC20A2, SLC22A17, SLC25A29, SLC25A5, SLC2A7, SLC38A12, SLC45A3, SLC60A1, SLC9A2, SLC9C1, SLIT1, SLU7, SMTN, SNTG2, SP140, SPAG17, SPEN, SPMIP7, SPTB, SQLE, SRP54, SSC5D, SSR4, SSRP1, ST6GALNAC5, STAB1, STAB2, STARD9, SUN2, SURF2, SUSD4, SYNE1, SYNRG, SYTL1, SZT2, TAF3, TAF4, TAOK3, TARBP1, TAS1R3, TAS2R4, TBC1D8, TBC1D9, TBP, TBX3, TCHH, TCP1, TEKT5, TENM1, TENM4, TENT5A, TEX15, TFIP11, TG, TGFBR1, THOP1, TIMM17A, TLL2, TMC1, TMEM119, TMEM143, TMEM190, TMEM209, TMEM243, TMEM268, TMEM42, TMEM62, TMEM88, TMPRSS6, TMTC2, TNFRSF18, TP53BP2, TPCN1, TPM4, TPP1, TRAK1, TRAM2, TRAPPC6A, TRHDE, TRIM37, TRIM62, TRIM8, TRIML1, TRMT5, TRPC4, TRPV5, TSEN54, TTC16, TTF2, TTN, TULP4, TYW1, UBA7, UBR2, UCKL1, UFL1, UMODL1, UNC119, UNC13D, UNC79, UPB1, URB2, USF3, USH2A, UVSSA, VCF2, VGLL1, VPS13B, VPS37D, VWA3A, VWA8, WDFY1, WDR64, WRN, YIPF3, YLPM1, ZAN, ZBP1, ZBTB11, ZBTB35, ZBTB7C, ZBTB8B, ZDHHC13, ZDHHC19, ZFAT, ZFYVE26, ZIC2, ZKSCAN5, ZNF142, ZNF354A, ZNF384, ZNF430, ZNF431, ZNF468, ZNF484, ZNF500, ZNF507, ZNF512B, ZNF518A, ZNF528, ZNF530, ZNF585B, ZNF662, ZNF679, ZNF717, ZNF778, ZNF860, ZNF99, ZP3, ZSWIM2, ZSWIM5, ZWILCH, ZZZ3

Column: Table1.xls-Filter_synonymous-Gene_refGeneWithVer; Table1.xls-Filter_synonymous-Gene_refGenecanonical
Caption: Click here for additional data file
Genes (718): ABCA4, ACMSD, ACOT4, ACOX3, ACR, ACSL1, ADA2, ADAMTS3, ADGB, AHCTF1, AHNAK, AHNAK2, AIFM3, AIM2, AK9, AKAP12, AKAP13, ALKBH4, ALMS1, AMN1, AMPD3, ANK1, ANKRD24, ANO1, AP4E1, APBA1, APC2, APOB, AR, ARAP1, ARHGAP10, ARHGDIA, ARHGEF40, ARMC2, ARRDC4, ARRDC5, ART1, AS3MT, ASAP1, ASB6, ASCL1, ASIC4, ASXL1, ATF7IP, ATG9B, ATN1, ATP10D, ATP4B, ATP5F1A, ATP5PO, AURKAIP1, BAHCC1, BAIAP2, BCR, BDH2, BDP1, BEND4, BKGD, BLTP1, BRWD1, C1orf167, C22orf42, C9orf152, CABLES2, CABP1, CACNA1A, CACNA1H, CACNA1S, CACNA2D1, CACNB2, CAD, CAPN9, CARNS1, CASKIN2, CASP7, CASP8AP2, CASP9, CCDC117, CCDC159, CCDC174, CCDC177, CCDC7, CCDC80, CCDC91, CCDC93, CCNI2, CCNO, CD101, CD163, CD163L1, CD99L2, CDC20, CDC25B, CDH26, CECR2, CEL, CELSR1, CEP63, CEP78, CFAP221, CFAP46, CFAP92, CHIT1, CHSY3, CHTF18, CILP2, CKAP4, CLEC2L, CLMN, CLSTN3, CMBL, CMYA5, CNTN2, CNTNAP2, COL17A1, COL1A1, COL22A1, COL24A1, COL6A2, COPS9, CORO1C, COX4I2, CPEB2, CRELD2, CRYBA2, CRYBG3, CSPG4, CTPS1, CTSA, CUBN, CXXC4, CYP26A1, DAB2, DACT1, DBNDD1, DCAF8L2, DCDC1, DCLK2, DCST2, DDHD1, DHCR7, DHX40, DHX8, DIDO1, DLEC1, DMXL2, DNAAF9, DNAH10, DNAH11, DNAH12, DNAH17, DNAH7, DNAJC10, DNAJC16, DOCK6, DOK7, DSG4, DSPP, DTWD1, DUS2, DYNLT4, EEA1, EEF1AKMT2, EGFL7, EGFLAM, EIF1AD, EIF2AK1, EIF4G2, EMILIN2, EMILIN3, EMP1, ENO4, ENOSF1, ENOX1, ENTR1, EPB41L1, EPG5, EPPK1, EPS8, ERI2, ESCO2, ESPN, ESYT1, ETV4, EXOC3L1, EYS, F10, FAM135A, FAM149B1, FAM177B, FASN, FBN2, FBXL3, FBXO24, FER1L5, FEZ2, FGFR1, FGL1, FHOD1, FIBCD1, FLG, FLNC, FLRT1, FLVCR2, FMR1NB, FOXF2, FRG1, FRMD4A, FRYL, FRZB, FSIP2, FYCO1, FYRD1, GAGE12J, GALP, GARIN5B, GBF1, GFPT2, GGNBP2, GINS4, GIPC3, GKAP1, GLCE, GLG1, GLT8D2, GNA12, GNLY, GOLGA2, GOLGA4, GOLGA8M, GOSR1, GPATCH1, GPBAR1, GPC1, GPCPD1, GPR150, GPR33, GPR37L1, GPR84, GPR85, GPX1, GRID2IP, GRIN1, GRIN2D, GRIP2, GSE1, GUCY1A1, HCCS, HEYL, HFM1, HIF3A, HIPK4, HLX, HOOK1, HPS4, HTT, ID4, IDH3A, IFITM5, IFNG, IFT38, IGFALS, IGFLR1, IGSF22, IL17RD, IL4I1, IMPG2, IQCH, IQGAP1, IRAK1, IRS1, ISL2, ISYNA1, ITIH5, ITPRID2, ITSN2, JPH3, KANK1, KANK2, KBTBD11, KCNN3, KCNQ4, KDM1B, KDM6B, KHDC3L, KHK, KIAA0319L, KIAA0586, KIAA1217, KIAA2012, KIF13A, KIF6, KLHL14, KLHL25, KMT2E, KRT19, KRT31, KRT35, KRT83, KRTAP11-1, KRTAP9-2, LACTB, LAMA1, LAMB1, LCA5L, LCT, LEKR1, LFNG, LIG3, LIMCH1, LMBRD2, LONP1, LRIT1, LRRC23, LRRC42, LRRC45, LRRC53, LRRC8E, LRRK2, LRTM3, LTBP4, LTK, LYPLA1, LYST, MAB21L3, MACF1, MAFA, MAGEC1, MALRD1, MAML2, MAML3, MAN1A1, MANBA, MAP3K4, MAPRE2, MCC, MDN1, MED13, MED29, MEIS3, MESD, MFAP4, MFHAS1, MGAM, MICAL1, MLLT6, MLYCD, MMP28, MNAT1, MPST, MRGPRX3, MRPL38, MRPS21, MSH6, MST1R, MTMR10, MTUS1, MTUS2, MUC16, MUC21, MUC4, MUC8, MX2, MYH1, MYH2, MYH4, MYH7B, MYL5, MYO15A, MYO18B, MYO3A, MYO5B, NARF, NCAN, NCAPG, NCKAP1L, NCKAP5, NCKAP5L, NCOA6, NDOR1, NDST2, NEB, NEIL3, NEK9, NF2, NID2, NIN, NIPAL3, NOC4L, NOL4, NOTCH4, NOXO1, NPC1, NPC1L1, NPHP4, NPHS2, NPTN, NR1H4, NUP188, NUP43, NUP98, OBSCN, ODAD2, OPN1LW, OPRM1, OR10A7, OR14J1, OR2AT4, OR4B1, OR52E6, OR5C1, OR6P1, OR7A5, OR8K5, OSBPL5, OTUD1, P2RX5, PABIR2, PADI4, PALLD, PARD6G, PARP10, PARP3, PAX4, PAX6, PBX4, PC, PCARE, PCDH11X, PCDH15, PCDHA2, PCDHGA11, PCDHGB3, PDCD11, PDE11A, PDE4D, PDP1, PDS5A, PDSS1, PER3, PEX6, PFKM, PHF21A, PHF3, PHRF1, PHTF2, PI16, PI4KB, PIGR, PIK3R5, PITRM1, PIWIL3, PJA2, PKD1, PKD1L2, PKD1L3, PKHD1, PLCL2, PLCXD2, PLCZ1, PLEC, PLEKHD1, PLXNA2, PLXNB3, PNISR, PNLIP, PNPLA7, PODXL, POGLUT3, POLA1, POLB, POLE, POLR1B, POLR3H, POTEC, POTED, POTEF, PPARG, PPID, PRB4, PRM3, PROB1, PRR14L, PRR36, PRRC2A, PRRG3, PRSS38, PSMD7, PSME4, PTCH2, PTPRB, PTPRCAP, PTPRG, PTPRJ, PTPRQ, PTPRU, QPCTL, R3HDM4, RAB11FIP5, RAB27B, RAD21L1, RAI1, RANBP3L, RAPGEF4, RAPH1, RASAL2, RASAL3, RASGRF2, RB1CC1, RBFOX1, RBM14, RBM28, RDH13, REV1, RIN2, RMI1, RNASEL, RNF212B, RNF213, RPS21, RRAGB, RRBP1, RRP8, RSPH4A, RTKN2, RTL1, RTL10, RTL5, RUSC2, SACS, SAMD3, SASS6, SCMH1, SCN1B, SDCBP2, SEC14L3, SEC14L4, SEC63, SEMA6A, SEMA6B, SEMA7A, SEPHS2, SERINC2, SERPINA1, SERPINA12, SFI1, SGK1, SH3BP4, SH3RF3, SH3TC1, SHROOM2, SHROOM4, SIMC1, SKA3, SLC20A2, SLC22A17, SLC25A29, SLC25A5, SLC2A7, SLC38A12, SLC45A3, SLC60A1, SLC9A2, SLC9C1, SLIT1, SLU7, SMCO3, SMG6, SMTN, SNTG2, SP140, SPAG17, SPEN, SPMIP7, SPTB, SQLE, SRP54, SSC5D, SSR4, SSRP1, ST6GALNAC5, STAB1, STAB2, STARD9, SUN2, SURF2, SUSD4, SYNE1, SYNRG, SYTL1, SZT2, TAF3, TAF4, TAOK3, TARBP1, TAS1R3, TAS2R20, TAS2R4, TBC1D8, TBC1D9, TBP, TBX3, TCHH, TCP1, TEKT5, TENM1, TENM4, TENT5A, TEX15, TFIP11, TG, TGFBR1, THOP1, TIMM17A, TLCD3B, TLL2, TM6SF1, TMC1, TMEM119, TMEM143, TMEM190, TMEM209, TMEM243, TMEM268, TMEM42, TMEM62, TMEM88, TMPRSS6, TMTC2, TNFRSF18, TP53BP2, TPCN1, TPM4, TPP1, TRAK1, TRAM2, TRAPPC6A, TRHDE, TRIM37, TRIM62, TRIM8, TRIML1, TRMT5, TRPC4, TRPV5, TSEN54, TSHR, TTC16, TTF2, TTN, TULP4, TYW1, UBA7, UBE4A, UBR2, UCKL1, UFL1, UMODL1, UNC119, UNC13D, UNC79, UPB1, URB2, USF3, USH2A, UVSSA, VCF2, VGLL1, VPS13B, VPS37D, VWA3A, VWA8, WDFY1, WDR64, WDR83, WDR87, WRN, YIPF3, YLPM1, ZAN, ZBP1, ZBTB11, ZBTB35, ZBTB7C, ZBTB8B, ZDHHC13, ZDHHC19, ZFAT, ZFHX3, ZFY, ZFYVE26, ZIC2, ZKSCAN5, ZNF142, ZNF354A, ZNF384, ZNF430, ZNF431, ZNF468, ZNF484, ZNF500, ZNF507, ZNF512B, ZNF518A, ZNF528, ZNF530, ZNF585B, ZNF662, ZNF679, ZNF717, ZNF778, ZNF860, ZNF99, ZP3, ZSWIM2, ZSWIM5, ZWILCH, ZZZ3

Column: Table1.xls-omim_Gene-HGVS_gene
Caption: Click here for additional data file
Genes (251): ABCA4, ACMSD, ACOX3, ACR, ADA2, ADAMTS3, AK9, ALMS1, AMPD3, ANK1, AP4E1, APC2, APOB, AR, ARHGDIA, ARMC2, ASXL1, ATN1, ATP5F1A, BCR, BDP1, BLTP1, CACNA1A, CACNA1H, CACNA1S, CACNA2D1, CACNB2, CAD, CASP9, CCDC174, CCNO, CD163L1, CEL, CELSR1, CEP63, CEP78, CFAP221, CHIT1, CLMN, CNTN2, CNTNAP2, COL17A1, COL1A1, COL6A2, COX4I2, CRYBA2, CTPS1, CTSA, CUBN, DACT1, DDHD1, DHCR7, DMXL2, DNAH10, DNAH11, DNAH17, DOCK6, DOK7, DSPP, EIF2AK1, EPB41L1, EPG5, EPS8, ESCO2, ESPN, EYS, F10, FAM149B1, FASN, FBN2, FBXL3, FGFR1, FLG, FLNC, FLVCR2, FOXF2, FRG1, FRMD4A, FRZB, FSIP2, FYCO1, FYRD1, GBF1, GFPT2, GIPC3, GOLGA2, GPBAR1, GPR85, GPX1, GRIN1, GRIN2D, GUCY1A1, HCCS, HFM1, HLX, HOOK1, HPS4, HTT, IFITM5, IFNG, IFT38, IGFALS, IL17RD, IMPG2, IQGAP1, IRS1, ITSN2, JPH3, KANK1, KANK2, KCNN3, KCNQ4, KDM6B, KHDC3L, KHK, KIAA0586, KIF6, KRT83, LAMA1, LAMB1, LCT, LFNG, LONP1, LTBP4, LYST, MACF1, MAFA, MAML2, MANBA, MAPRE2, MCC, MED13, MESD, MICAL1, MLYCD, MSH6, MST1R, MYH7B, MYO15A, MYO18B, MYO3A, MYO5B, NCKAP1L, NCOA6, NEB, NEK9, NF2, NIN, NOTCH4, NPC1, NPC1L1, NPHP4, NR1H4, NUP188, NUP43, OBSCN, OPN1LW, OTUD1, PADI4, PARP10, PAX4, PC, PCARE, PCDH15, PDE11A, PDE4D, PDP1, PDSS1, PER3, PEX6, PFKM, PHF21A, PHF3, PI4KB, PIK3R5, PKD1, PLEC, PNLIP, PODXL, POGLUT3, POLA1, POLE, POLR1B, PPARG, PTCH2, PTPRJ, PTPRQ, RAI1, RB1CC1, RBFOX1, RBM28, RIN2, RMI1, RNASEL, RRP8, RSPH4A, RUSC2, SACS, SASS6, SCN1B, SEC63, SEMA6B, SEMA7A, SERPINA1, SHROOM4, SLC20A2, SPAG17, SPTB, SRP54, SSR4, ST6GALNAC5, STARD9, SUN2, SYNE1, SZT2, TBP, TBX3, TCHH, TENM1, TENM4, TENT5A, TEX15, TG, TGFBR1, TMC1, TMPRSS6, TP53BP2, TPM4, TPP1, TRAK1, TRAPPC6A, TRIM37, TRIM8, TRMT5, TSEN54, TTF2, TTN, UBA7, UNC119, UNC13D, UPB1, USH2A, UVSSA, VPS13B, WRN, ZBTB11, ZFAT, ZFYVE26, ZIC2, ZNF142, ZP3
